Paper: PMC11495756
Source: Rummagene, which extracts columns of genes from supplementary tables. Genes are given as human symbols even where the study used another organism, and not in the table's order.

Column: medi-103-e39999.nxml-Table_1-Genes
Genes (6): TUBB1 VIM TUBA1C B2M TUBA3D TUBA3E

Column: medi-103-e39999-s001.xlsx-Table_S1-Table_S1_44_Aggrephagy-related_gene
Genes (44): PRKN PARK7 VCP HSF1 IFT88 TUBB3 TUBA3C UBE2N TUBA3D HSP90AA1 TUBB4A CETN1 TUBB2B DYNC1I2 DYNLL2 UBA52 DYNC1H1 UBC TUBA3E DYNC1LI1 TUBB2A TUBB6 CFTR PCNT TUBA1A TUBB8 TUBA1B TUBB4B TUBB8B RPS27A UBE2V1 TUBA4B TUBAL3 DYNLL1 TUBB1 TUBA4A UBB TUBA8 ARL13B VIM DYNC1I1 HDAC6 DYNC1LI2 TUBA1C
